Paper: PMC4416191 (part 11 of 15)
Gene lists read by software from the paper's tables and supplementary files (Rummagene). Names were converted to human gene symbols, whatever the organism studied; row order is not kept.

Column: 1471-2164-16-S4-S1-S5.xlsx-core_pairs_LUSC-ceRNA2
Genes (2251): ABCA3, ABCD3, ABCE1, ABI1, ABITRAM, ABL1, ABLIM1, ACACA, ACAD8, ACBD3, ACLY, ACO1, ACP2, ACSL1, ACSL3, ACTMAP, ACTN1, ACTR1A, ACTR2, ACVR1, ADA2, ADAM9, ADD1, ADD3, ADGRA3, ADGRB3, ADGRG1, ADGRL3, ADGRL4, ADIPOR2, ADNP, ADNP2, ADPGK, ADSS2, AFTPH, AGK, AGL, AGO1, AGPAT1, AGPAT5, AHCYL1, AHR, AK1, AK2, AKAP11, AKAP12, AKTIP, ALCAM, ALDH3A2, ALDH7A1, ALG6, ALG9, ALKBH1, AMD1, AMFR, AMOTL2, AMPD2, ANK2, ANKMY2, ANKRA2, ANKRD10, ANKRD11, ANKRD17, ANKRD27, ANKRD46, ANKRD49, ANKRD6, ANOS1, ANP32E, ANXA4, ANXA6, AP1G1, AP1S2, AP2A2, AP2B1, AP2M1, AP3D1, AP3M2, AP3S2, APBA2, APH1A, APLP2, APMAP, APOLD1, APP, APPBP2, APPL1, APPL2, AQP1, AQP4, ARCN1, AREL1, ARF1, ARF3, ARF6, ARFGAP3, ARFIP2, ARHGAP12, ARHGAP17, ARHGAP29, ARHGAP5, ARHGEF18, ARHGEF2, ARHGEF3, ARHGEF6, ARHGEF7, ARID1A, ARID5B, ARL1, ARL4A, ARL4C, ARL5A, ARMC1, ARMCX3, ARNT2, ASAH1, ASCC3, ASRGL1, ASTN1, ASXL2, ATF1, ATF3, ATG12, ATG5, ATP10D, ATP1A2, ATP1B2, ATP2A2, ATP2B1, ATP2B4, ATP2C1, ATP6V0E1, ATP6V0E2, ATP6V1A, ATP6V1B2, ATP6V1D, ATP6V1G2, ATP9A, ATRX, ATXN1, ATXN10, ATXN2, AUTS2, AZIN1, B3GAT1, B4GALT5, BACE1, BAG1, BAG5, BAMBI, BAZ1B, BAZ2B, BBS1, BBS10, BBS4, BCAS2, BCL10, BCL2L13, BCL6, BCL7B, BCLAF1, BDH2, BECN1, BET1, BEX4, BFAR, BID, BIN1, BLCAP, BLMH, BMAL1, BMERB1, BMI1, BMPR1A, BNIP3, BPGM, BPTF, BRD2, BRD3, BRD4, BSCL2, BSDC1, BTAF1, BTBD1, BTBD3, BUB3, BUD23, BZW1, C11orf58, C11orf68, C1D, C1orf174, C1orf216, C2CD5, C2orf42, C3AR1, C5orf15, C5orf22, C6orf120, C6orf62, C8orf33, C9orf78, CA12, CA2, CAAP1, CAB39, CACYBP, CADM1, CALCOCO2, CALD1, CALM1, CALM3, CALR, CALU, CAMLG, CAMSAP2, CAND1, CANT1, CANX, CAP2, CAPRIN1, CAPRIN2, CAPZA1, CAPZA2, CAPZB, CARHSP1, CASC3, CASD1, CASK, CASP3, CAST, CAT, CAV1, CAVIN1, CBFB, CBR4, CBX1, CBX3, CBX5, CBX6, CBY1, CCDC28A, CCDC47, CCDC59, CCDC92, CCN1, CCN2, CCNB1, CCNC, CCND2, CCND3, CCNG1, CCT6A, CD151, CD163, CD164, CD2BP2, CD302, CD44, CD46, CD47, CD53, CD59, CD83, CD93, CDC23, CDC25B, CDC42, CDC42BPA, CDC50A, CDH11, CDH2, CDIPT, CDK2AP2, CDKN1A, CDKN1B, CDKN2AIP, CDS2, CDV3, CDYL, CEBPG, CELSR2, CENPF, CENPU, CEP170, CEP350, CEP57, CEP68, CEPT1, CERK, CERT1, CES2, CHCHD3, CHCHD7, CHD1, CHD9, CHFR, CHL1, CHMP1B, CHMP2B, CHMP7, CHN1, CHORDC1, CHST10, CHST12, CHST2, CHSY1, CIAO1, CIAPIN1, CIRBP, CKAP2, CKAP4, CKS1B, CLASP1, CLASP2, CLCN3, CLDND1, CLEC2B, CLIC4, CLINT1, CLIP2, CLIP3, CLK4, CLN5, CLSTN1, CMTM6, CNDP2, CNIH1, CNOT2, CNOT7, CNOT8, CNP, CNTNAP1, COASY, COBL, COG2, COG5, COIL, COL1A2, COL3A1, COL4A1, COL4A2, COL4A5, COL5A2, COL6A3, COLEC12, COLGALT2, COMMD10, COMMD8, COMMD9, COMT, COPA, COPS2, COPS7A, COPS8, COPZ1, COQ10B, COQ9, CORO1C, CORO2B, COTL1, COX11, COX7A2L, CP, CPD, CPNE1, CPNE3, CPSF4, CPSF6, CRBN, CREB3L2, CREBL2, CREG1, CRIM1, CRK, CRLF3, CRMP1, CRNKL1, CROT, CRTC3, CRY1, CRYZ, CRYZL1, CS, CSDE1, CSE1L, CSF1R, CSNK1A1, CSNK1D, CSNK1E, CSNK1G2, CSNK2A1, CSNK2A2, CSRP1, CSTF3, CTBP2, CTCF, CTDSP1, CTDSP2, CTNNA1, CTNNA2, CTNNBIP1, CTNND1, CTNND2, CTR9, CTSA, CTSK, CTSO, CTSS, CUL1, CUL2, CUL3, CUL4A, CUL5, CX3CR1, CXADR, CXCL10, CXCL14, CXCR4, CYB5B, CYB5R1, CYB5R4, CYBC1, CYBRD1, CYFIP2, CYP51A1, CYREN, CYRIB, DAAM1, DAAM2, DAB2, DAG1, DAP, DAP3, DARS1, DAZAP1, DAZAP2, DBF4, DBN1, DCK, DCLK1, DCN, DCP1A, DCP2, DCPH1, DCTD, DCTN4, DCTN6, DCUN1D1, DDB1, DDHD2, DDIT4, DDOST, DDX17, DDX18, DDX19A, DDX21, DDX23, DDX3X, DDX42, DDX46, DDX47, DEGS1, DEK, DELE1, DENND2B, DENND4B, DENR, DEPP1, DERA, DERL1, DERL2, DEXI, DFFA, DHCR24, DHFR, DHRS3, DHX15, DHX40, DIMT1, DKC1, DKK3, DLAT, DLD, DLG5, DLST, DMTF1, DMXL1, DMXL2, DNAAF5, DNAJA2, DNAJA3, DNAJB1, DNAJB14, DNAJB6, DNAJB9, DNAJC15, DNM1L, DNPEP, DOCK4, DOK5, DPF2, DPM2, DPP3, DPP6, DPP8, DPY19L1, DPY19L4, DPYD, DPYSL3, DR1, DSE, DTNA, DTX4, DUSP1, DUSP14, DUSP6, DUT, DVL3, DYNC1LI1, DYNLT3, E2F3, E2F6, EBAG9, ECHDC1, ECM2, EDNRB, EEIG1, EFCAB14, EFEMP1, EFHC1, EFHD1, EFHD2, EFNA1, EFNB2, EFS, EGFR, EGR1, EHBP1, EHD4, EI24, EID1, EIF1AX, EIF2AK1, EIF2AK3, EIF2S1, EIF2S2, EIF3A, EIF3J, EIF4B, EIF4E, EIF4EBP2, EIF4G3, EIF4H, EIF5, EIF5B, EIPR1, ELAVL1, ELF1, ELMO1, ELMO2, ELOA, ELOB, ELOC, ELOVL1, EMC1, EMC8, EMP1, ENAH, ENC1, ENDOD1, ENO2, ENPP2, ENTPD6, ENTR1, ENY2, EP300, EPAS1, EPB41L2, EPHA4, EPM2AIP1, EPS15, EPS8, ERBIN, ERCC8, ERGIC2, ERLIN2, ERP29, ESF1, ETF1, ETFRF1, ETV5, EVI2A, EXOC1, EXT2, EXTL2, EZH2, F13A1, F2R, F3, F8, F8A1, FADD, FADS1, FADS2, FAM107A, FAM111A, FAM120A, FAM131A, FAM222B, FAM32A, FAM53C, FAM89B, FAM8A1, FARP1, FBXL12, FBXL5, FBXL7, FBXO21, FBXO28, FBXO3, FBXO34, FBXO9, FBXW11, FBXW2, FCGR2A, FCGRT, FCHSD2, FDFT1, FDX1, FEM1C, FEN1, FEZ2, FHL1, FILIP1L, FIP1L1, FJX1, FKBP1A, FLNC, FMR1, FN1, FN3KRP, FNBP1, FNBP1L, FNBP4, FNDC3A, FNDC3B, FNDC4, FOS, FOXG1, FOXO1, FRYL, FSCN1, FSTL1, FTO, FUBP3, FUCA1, FUS, FUT8, FXR1, FZD3, FZD7, G3BP1, G3BP2, GAB2, GABBR1, GADD45A, GAL3ST4, GALNS, GALNT1, GALNT7, GANAB, GAP43, GAPVD1, GARRE1, GATAD1, GATAD2A, GATM, GBE1, GBP1, GBP2, GCA, GCC2, GCLC, GCLM, GCSH, GDI1, GDI2, GEM, GET1, GFAP, GFPT2, GGA1, GGPS1, GHITM, GID8, GIMAP4, GINS1, GIPC1, GLB1, GLG1, GLIPR1, GLRX, GLRX5, GLUD1, GMFB, GNA12, GNAI2, GNAI3, GNB1, GNG12, GNG4, GNPDA1, GNS, GOLGA4, GOLGA8A, GOLGB1, GOLM1, GOLPH3, GOLPH3L, GOLT1B, GORASP1, GORASP2, GOSR1, GOT1, GOT2, GPATCH8, GPBP1L1, GPD1L, GPI, GPKOW, GPNMB, GPR137B, GPR37, GPRASP1, GPRC5B, GPSM2, GPX3, GPX7, GRAMD2B, GRB10, GRB2, GRIA2, GRPEL1, GRSF1, GSDME, GSK3B, GSPT1, GSPT2, GSTA4, GSTM3, GTF2A2, GTF2B, GTF2E1, GTF2E2, GTF2H1, GTF2H5, GTF2I, GTF3C1, GTF3C2, GYG1, GYS1, H1-0, H2AZ2, H2BC21, HABP4, HACD2, HACD3, HADH, HADHA, HARS1, HARS2, HCCS, HCLS1, HDAC1, HDAC2, HDAC9, HDDC2, HDGF, HDGFL3, HDHD5, HDLBP, HEATR1, HEBP1, HECA, HECTD3, HEG1, HELZ, HERC2, HEXA, HGSNAT, HK1, HLA-DPB1, HLA-DQB1, HLTF, HMBOX1, HMGB2, HMGB3, HMGCL, HMGCR, HMGN4, HMOX1, HNRNPA0, HNRNPC, HNRNPDL, HOMER1, HPRT1, HPS5, HRH1, HS1BP3, HS2ST1, HSD17B11, HSDL2, HSPA2, HSPA9, HSPB8, HSPBAP1, HSPH1, HYOU1, IBTK, ICE1, ICE2, ICMT, ID2, ID4, IDH1, IDH3A, IER2, IER5, IFI44L, IFIT5, IFNGR2, IFRD1, IFT57, IFT81, IFT88, IGF2BP2, IGF2R, IGFBP3, IGFBP4, IGFBP5, IGSF3, IL10RB, IL13RA1, ILF3, IMPA1, ING3, INHBB, INPP5A, INPP5F, INSIG1, INSIG2, INSM1, IPO9, IQGAP1, IRAK1, IRF9, IRS2, ISCA1, ISOC1, ITFG1, ITGA5, ITGA6, ITGB1BP1, ITM2A, ITM2C, ITPKB, ITPRID2, IVNS1ABP, JADE1, JAG1, JAK1, JAM3, JMJD1C, JOSD1, JPT1, JTB, JUN, JUNB, JUND, KBTBD11, KBTBD2, KCMF1, KCNJ16, KCNJ2, KCTD12, KCTD3, KCTD5, KDELR1, KDELR2, KEAP1, KHDC4, KHDRBS3, KHSRP, KIAA0232, KIDINS220, KIF13B, KIF1A, KIF1B, KIF2A, KIF3B, KIF5B, KIF5C, KIFBP, KLC1, KLF10, KLF2, KLF6, KLHL2, KLHL21, KLHL23, KLHL9, KMT5B, KPNA1, KPNA2, KPNA3, KPNB1, KRAS, KRCC1, KRR1, KRT10, KYAT3, LAGE3, LAMC1, LAMP1, LAMP2, LANCL1, LANCL2, LAPTM5, LARP1, LARS1, LASP1, LBR, LDOC1, LEMD3, LEPROT, LEPROTL1, LETMD1, LHFPL2, LHFPL6, LIMA1, LIMCH1, LIMS1, LITAF, LMAN2L, LMO2, LMO3, LMO4, LPL, LRIG1, LRP1, LRP10, LRP4, LRPAP1, LRPPRC, LRRC17, LRRC40, LRRC59, LRRC8D, LRRFIP1, LRRN3, LRRTM2, LSAMP, LSG1, LSM1, LSM12, LSM14A, LSM5, LTBP1, LUC7L, LUC7L2, LYN, LYPLA1, LYRM1, LYRM2, LYRM4, LYZ, LZTFL1, M6PR, MACF1, MACIR, MACROH2A1, MAD2L1, MAEA, MAFB, MAFF, MAGEF1, MAGI2, MAML1, MAN1C1, MAN2A1, MAN2B2, MANSC1, MAP1LC3B, MAP2, MAP2K1, MAP3K15, MAP3K4, MAP4, MAP4K3, MAP4K4, MAP7D1, MAPK1, MAPK10, MAPK6, MAPRE1, MAPT, MARCHF2, MARCHF3, MARCHF6, MARCHF7, MARCKS, MARF1, MARK3, MARK4, MAT2A, MAT2B, MATN2, MBD1, MBD3, MBD4, MBNL1, MBP, MCAM, MCFD2, MCL1, MCM3, MCM6, MCTS1, MCUR1, ME2, MEA1, MED1, MED13, MED17, MED21, MED23, MED27, MED28, MED4, MEGF9, MEIS1, MEIS2, MEMO1, MEN1, MEPCE, METAP1, METAP2, MEX3C, MFHAS1, MFN2, MFSD1, MGAT1, MGLL, MGP, MGRN1, MID1, MID1IP1, MIEF1, MINPP1, MIS12, MKNK1, MKNK2, MKRN1, MKRN2, MLC1, MMD, MMP2, MMUT, MNT, MOAP1, MOB4, MOCS2, MORC3, MOSPD1, MOXD1, MPC1, MPC2, MPDU1, MPDZ, MPHOSPH6, MPP1, MRC2, MREG, MRFAP1L1, MRM2, MRPL11, MRPL15, MRPL17, MRPL19, MRPL22, MRPL24, MRPL28, MRPL34, MRPL35, MRPL42, MRPL49, MRPL57, MRPL9, MRPS10, MRPS11, MRPS14, MRPS16, MRPS18A, MRPS18B, MRPS2, MRPS27, MRPS35, MRPS7, MRTFB, MRTO4, MS4A4A, MS4A6A, MSMO1, MSN, MSRA, MSRB1, MSRB2, MSX1, MTCH2, MTCP1, MTDH, MTERF1, MTHFD2, MTMR1, MTMR2, MTMR4, MTMR6, MTMR9, MTREX, MTUS1, MX1, MXI1, MXRA5, MXRA8, MYC, MYCBP2, MYD88, MYDGF, MYH10, MYLK, MYO10, MYO1B, MYO6, NAP1L1, NAP1L3, NAP1L4, NAPA, NASP, NAT10, NAV2, NBN, NBR1, NCALD, NCAN, NCBP2, NCK2, NCOA1, NCOA6, NCOR1, NDE1, NDEL1, NDN, NDP, NDRG1, NDRG2, NDRG3, NDRG4, NDUFA10, NDUFA5, NDUFA9, NDUFC2, NECAP1, NECAP2, NEDD8, NEDD9, NEK4, NELL2, NETO2, NEU1, NFASC, NFE2L1, NFIB, NFIC, NFIL3, NGDN, NGLY1, NIBAN1, NID1, NINJ1, NIPSNAP1, NIPSNAP2, NISCH, NKAPD1, NKRF, NKTR, NKX2-2, NLGN1, NLGN4X, NME4, NME7, NOL8, NONO, NOTCH1, NOTCH2, NOVA1, NPC1, NPEPPS, NPLOC4, NPTN, NPTX2, NR2E1, NR2F2, NR3C1, NRAS, NRCAM, NREP, NRIP1, NRN1, NSF, NSFL1C, NSMAF, NSUN5, NT5C2, NT5E, NTRK2, NUAK1, NUCB1, NUDT11, NUDT3, NUDT4, NUP133, NUP153, NUP43, NUPR1, NUSAP1, NXN, NXT2, OAZ2, ODR4, OGA, OGDH, OGFOD1, OLFML3, OPA1, OPTN, ORMDL2, OS9, OSBP, OSBPL11, OSBPL1A, OSBPL8, OSBPL9, OSER1, OSTM1, OTUB1, OXCT1, OXR1, OXSR1, P4HA1, P4HB, PA2G4, PABPN1, PACSIN2, PADI2, PAF1, PAFAH1B1, PAICS, PAIP1, PAK2, PALLD, PANK2, PAPOLA, PAQR3, PARN, PARP1, PARVA, PAX6, PBK, PBRM1, PBX3, PCDH17, PCDH9, PCLAF, PCM1, PCMT1, PCNP, PCYOX1, PCYOX1L, PDCD10, PDCD6, PDCD6IP, PDE4B, PDE6D, PDE8A, PDE8B, PDGFA, PDGFC, PDGFRA, PDHA1, PDHX, PDIA6, PDPN, PDXDC1, PDXK, PDZD2, PEF1, PEG10, PELI1, PELO, PEMT, PEPD, PER1, PEX12, PEX19, PEX3, PFDN1, PFKFB3, PFKM, PFKP, PGK1, PGRMC1, PGRMC2, PHB1, PHC1, PHC2, PHF1, PHF11, PHF2, PHF20, PHF21A, PHIP, PHKB, PHLDA1, PID1, PIGK, PIK3R1, PIN4, PINK1, PIP5K1C, PIPOX, PITPNA, PITPNB, PITPNC1, PJA1, PJA2, PKD2, PKIA, PKN2, PLAT, PLEKHA5, PLEKHB1, PLEKHB2, PLEKHF2, PLLP, PLOD1, PLOD2, PLP1, PLPBP, PLPP1, PLPP3, PLPPR4, PLS3, PLSCR3, PLSCR4, PMM1, PMPCB, PNMA1, PNMA2, PNN, PNO1, PNPO, PNRC1, PNRC2, PODXL, POGK, POGZ, POLA1, POLD3, POLDIP2, POLE3, POLI, POLR2E, POLR2F, POLR2H, POLR2K, POLR3B, POLR3K, POMGNT1, POP4, POSTN, POT1, POU3F2, PPA2, PPCS, PPIC, PPID, PPIF, PPM1D, PPM1G, PPME1, PPP1CB, PPP1R10, PPP1R11, PPP1R12A, PPP1R3C, PPP2CA, PPP2CB, PPP2R2A, PPP2R5C, PPP2R5E, PPP3CA, PPP3CB, PPP4R1, PPP6C, PRAF2, PRC1, PRDX3, PREB, PRELID3B, PREPL, PRKACB, PRKAG1, PRKAR1A, PRKAR2B, PRKD1, PRKDC, PRKRA, PRKRIP1, PRNP, PROM1, PROS1, PRPF19, PRPF4, PRPF40A, PRPS1, PRPS2, PRPSAP1, PRPSAP2, PRR13, PRRC1, PRSS23, PRUNE2, PSAT1, PSD3, PSEN1, PSIP1, PSMA5, PSMD10, PSMD3, PSMD5, PSMD7, PSMD8, PSMD9, PSME3, PSMF1, PTBP1, PTCD3, PTDSS1, PTK2, PTP4A1, PTPA, PTPN11, PTPN13, PTPN4, PTPRE, PTPRF, PTPRK, PTPRM, PTX3, PUM1, PUM2, PUS7, PXDC1, PXDN, PYGB, PYROXD1, QDPR, QKI, R3HDM2, RAB11A, RAB14, RAB1A, RAB1B, RAB20, RAB21, RAB22A, RAB2A, RAB3GAP1, RAB3GAP2, RAB40B, RAB4A, RAB5A, RAB5B, RAB5C, RAB7A, RAB8A, RAB9A, RABGAP1, RABGEF1, RACGAP1, RAD1, RAD21, RAD23B, RAF1, RAI14, RALA, RALB, RALBP1, RALGDS, RALY, RAMP1, RANBP2, RANBP6, RANBP9, RAP1A, RAP1GDS1, RAP2A, RAP2B, RAP2C, RASA1, RASSF2, RB1CC1, RBBP4, RBBP6, RBBP8, RBL2, RBM12, RBM15B, RBM22, RBM23, RBM25, RBM26, RBM3, RBM5, RBM7, RBM8A, RBMS1, RBX1, RCAN1, RCAN2, RCBTB1, RCBTB2, RCHY1, RCN1, RCN2, RDH11, RDX, REEP1, REEP5, REPIN1, RER1, RETREG2, RETREG3, RETSAT, REV1, REV3L, RFC2, RFK, RFTN1, RFX5, RGL1, RGL2, RGPD5, RGS1, RGS19, RGS2, RGS5, RHEB, RHOBTB3, RHOC, RHOG, RHOQ, RHOT1, RIC8A, RIDA, RIN2, RIOK3, RIOX2, RIT1, RLF, RLIG1, RMDN1, RMI1, RNASEH1, RND3, RNF10, RNF103, RNF11, RNF111, RNF13, RNF138, RNF139, RNF14, RNF24, RNF34, RNF38, RNF4, RNF40, RNF44, RNF7, RNH1, RNPS1, RO60, ROBO1, ROCK1, RPA1, RPA2, RPL28, RPN1, RPP30, RPS27L, RPS6KA2, RPS6KC1, RRAGA, RRAGD, RRM2, RRS1, RSAD1, RSBN1, RSL1D1, RSRC1, RSRC2, RSU1, RTCA, RTN1, RUBCN, RUFY1, RUFY3, RUSC1, RWDD2B, RYBP, S100PBP, SACM1L, SACS, SAE1, SALL1, SALL2, SAP130, SAP18, SAP30BP, SAR1A, SAR1B, SART1, SART3, SASH1, SATB1, SATB2, SCAMP1, SCARB2, SCCPDH, SCD, SCG5, SCIN, SCN3A, SCNM1, SCP2, SCRN1, SDC2, SDC3, SDC4, SDHC, SDHD, SEC14L1, SEC16A, SEC22B, SEC23A, SEC23B, SEC24A, SEC24B, SEC24C, SEC61A1, SEC63, SEH1L, SELENOT, SEMA5A, SEPHS1, SEPHS2, SEPTIN10, SEPTIN11, SEPTIN8, SEPTIN9, SERBP1, SERINC3, SERP1, SERPINA1, SERPINE1, SERPINH1, SERTAD2, SESN1, SETD1B, SETD3, SETD5, SETX, SF1, SF3A1, SF3A3, SFPQ, SFXN1, SGCB, SGSM2, SGTA, SH2B3, SH3BGR, SH3BGRL, SH3BP4, SH3BP5, SH3GL1, SH3GLB1, SH3YL1, SHC1, SHMT2, SHOC2, SHQ1, SHROOM2, SHTN1, SIAH1, SIDT2, SINHCAF, SLA, SLBP, SLC11A2, SLC12A7, SLC16A1, SLC1A2, SLC1A4, SLC20A1, SLC22A17, SLC24A3, SLC25A12, SLC25A13, SLC25A32, SLC25A36, SLC25A38, SLC25A4, SLC25A44, SLC25A46, SLC26A2, SLC2A1, SLC2A10, SLC30A9, SLC31A1, SLC31A2, SLC35A5, SLC35D2, SLC35E3, SLC38A1, SLC39A1, SLC39A14, SLC39A6, SLC41A3, SLC4A4, SLC6A1, SLC7A5, SLC9A6, SLTM, SMAD1, SMAD2, SMAD4, SMARCA4, SMARCA5, SMARCC2, SMARCE1, SMC4, SMC5, SMC6, SMIM7, SMNDC1, SMPD4, SMS, SMURF2, SMYD2, SNAP25, SNAP29, SNCAIP, SNN, SNRK, SNRPB2, SNRPD1, SNRPD3, SNRPE, SNU13, SNW1, SNX10, SNX11, SNX19, SNX2, SNX27, SNX4, SNX5, SNX6, SOBP, SOCS2, SOD2, SON, SORD, SORL1, SOX11, SOX2, SOX4, SOX9, SP3, SPAG9, SPART, SPECC1L, SPEN, SPG21, SPG7, SPIN1, SPOCK1, SPOP, SPRY1, SPRY2, SPRY4, SPTLC1, SPTSSA, SQSTM1, SRP19, SRP72, SRPK2, SRPRA, SRPRB, SRPX, SRR, SS18L1, SS18L2, SSBP2, SSPN, SSR1, SSR3, SSRP1, ST13, STAG1, STAG2, STAM, STAMBP, STAT1, STAT3, STAU1, STEAP3, STK17A, STK24, STK25, STK38L, STK39, STMN1, STOM, STON1, STX12, STX18, STX4, STXBP1, STXBP3, SUCLG2, SUCO, SUMO1, SUMO3, SUMO4, SUPT16H, SUPT4H1, SUPT7L, SUSD6, SUZ12, SV2A, SWAP70, SYF2, SYNCRIP, SYNE2, SYNGR2, SYNJ2BP, SYPL1, SYT11, TAF11, TAF15, TAF2, TAF7, TAGLN, TAGLN2, TANK, TAOK3, TAPBP, TARDBP, TASOR, TASOR2, TATDN2, TAX1BP1, TBC1D15, TBC1D9B, TBCC, TBK1, TBL2, TBPL1, TCAF1, TCERG1, TCF4, TCFL5, TCIM, TCTA, TCTN3, TDG, TENM4, TENT5A, TERF1, TERF2, TEX2, TEX261, TFB2M, TFE3, TFG, TFRC, TGFB1I1, TGFBI, TGIF1, TGOLN2, THAP11, THAP12, THBS2, THOC2, THTPA, THUMPD1, THY1, TIA1, TIGAR, TIMCC, TIMM10, TIMM13, TIMM17A, TIMM23, TIMP2, TIMP3, TIPARP, TIPRL, TJP1, TJP2, TLCD3A, TM4SF1, TM9SF3, TMBIM1, TMBIM4, TMCO1, TMED2, TMED3, TMED5, TMED7, TMED9, TMEM100, TMEM106B, TMEM109, TMEM123, TMEM127, TMEM131, TMEM135, TMEM14A, TMEM165, TMEM168, TMEM176A, TMEM184B, TMEM230, TMEM248, TMEM255A, TMEM33, TMEM41B, TMEM43, TMEM47, TMEM50A, TMEM50B, TMEM70, TMEM87A, TMEM97, TMEM9B, TMOD1, TMT1A, TNFAIP6, TNFRSF1A, TNFRSF21, TNIK, TNIP1, TNIP2, TNKS2, TNPO1, TNPO3, TNS3, TOB1, TOB2, TOMM20, TOMM70, TOP1, TOP2A, TOPBP1, TOPORS, TOR1A, TOR1AIP1, TOR1B, TP53BP2, TPCN1, TPD52, TPD52L2, TPM4, TPP1, TPP2, TPR, TPST1, TPST2, TPX2, TRAK2, TRAM1, TRIAP1, TRIB1, TRIB2, TRIM13, TRIM2, TRIM22, TRIM24, TRIM27, TRIM33, TRIM37, TRIM44, TRIM8, TRIM9, TRIOBP, TRPS1, TSC1, TSC22D3, TSEN34, TSFM, TSLIG3A, TSN, TSNAX, TSPAN12, TSPAN13, TSPAN14, TSPAN31, TSPAN6, TSPAN7, TSPYL1, TSPYL4, TSR2, TTC13, TTC19, TTC3, TTC4, TUBB2B, TUBB6, TUFM, TULP3, TUT7, TWF1, TXLNA, TXN2, TXNDC15, TXNDC5, TXNIP, TXNL4A, TXNRD1, UBAC1, UBAP1, UBAP2, UBE2A, UBE2B, UBE2D2, UBE2D3, UBE2E3, UBE2G1, UBE2H, UBE2L3, UBE2L6, UBE2N, UBE2Q1, UBE2V2, UBE2W, UBE2Z, UBE3A, UBE3C, UBE4A, UBL3, UBN1, UBP1, UBR5, UFD1, UFL1, UFM1, UGDH, UNC119B, UNC13B, UNG, UPF3A, UPF3B, UQCC1, UQCRB, URI1, URM1, USF2, USO1, USP10, USP13, USP14, USP16, USP22, USP25, USP3, USP33, USP34, USP4, USP47, USP7, USP8, USP9X, UTP11, UTP14C, UXS1, VAMP3, VAPA, VAPB, VAT1, VCAM1, VCAN, VCP, VDAC1, VDAC3, VEGFA, VEZF1, VGLL4, VPS13C, VPS26A, VPS37B, VPS37C, VPS45, VPS4A, VPS4B, VPS52, WAC, WARS1, WASF1, WASF3, WASHC4, WASHC5, WBP11, WBP1L, WBP2, WDR1, WDR19, WDR26, WDR3, WDR41, WDR45B, WDR47, WDR7, WDR73, WDR82, WEE1, WFS1, WIPF2, WIPI1, WIPI2, WNK1, WNT5A, WSB1, WSB2, WSCD1, WTAP, WWC3, XBP1, XKR8, XPC, XPO1, XPO6, XPOT, XRCC5, YARS1, YBX3, YEATS2, YES1, YIPF5, YIPF6, YKT6, YLPM1, YME1L1, YPEL5, YRDC, YTHDC1, YTHDF1, YTHDF2, YTHDF3, YWHAE, YWHAH, YY1, ZBTB11, ZBTB20, ZBTB35, ZBTB38, ZBTB5, ZC3H11A, ZC3H14, ZC3H7A, ZC3HAV1, ZCCHC10, ZCCHC8, ZDHHC14, ZDHHC6, ZDHHC7, ZEB1, ZFAND3, ZFAND5, ZFP36, ZFP36L1, ZFR, ZFYVE16, ZFYVE21, ZHX2, ZIC1, ZKSCAN1, ZMAT3, ZMIZ1, ZMPSTE24, ZMYM3, ZMYM4, ZMYND11, ZMYND8, ZNF106, ZNF12, ZNF140, ZNF146, ZNF148, ZNF189, ZNF195, ZNF207, ZNF22, ZNF26, ZNF263, ZNF266, ZNF274, ZNF292, ZNF302, ZNF331, ZNF395, ZNF410, ZNF43, ZNF532, ZNF544, ZNF562, ZNF580, ZNF587, ZNF606, ZNF611, ZNF665, ZNF706, ZNF83, ZNF91, ZSCAN18, ZWINT, ZZZ3
